Gene lists read by software from the paper's tables and supplementary files (Rummagene). Names were converted to human gene symbols, whatever the organism studied; row order is not kept.

Genes (7): ROCK2, RHOB, HMBS, ROCK1, B2M, ARG1, RHOA
Column: v1.xml-Table_2-Gene_symbol

Paper: PMC7617946
